Paper: PMC9984368
Source: Rummagene, which extracts columns of genes from supplementary tables. Genes are given as human symbols even where the study used another organism, and not in the table's order.

Column: 41467_2023_36858_MOESM3_ESM.xlsx-Figure_2C-Fig_2C
Genes (12): ACO1 ALDOB ASS1 CES1 CPS1 DMGDH FAH FBP1 GSTA1 HPD OTC PCK2

Column: 41467_2023_36858_MOESM3_ESM.xlsx-Figure_3-Fig_3; 41467_2023_36858_MOESM3_ESM.xlsx-Supp_Fig_4-Supp_Fig_4; 41467_2023_36858_MOESM3_ESM.xlsx-Supp_Fig_5-Supp_Fig_5
Genes (12): ACO1 ALDOB ASS1 CES1 CPS1 DMGDH FAH FBP1 GSTA1 HPD LECT2 OTC

Column: 41467_2023_36858_MOESM3_ESM.xlsx-Supp_Fig_7-Supp_Fig_7
Genes (7): CES1 DMGDH GSTA1 HPD LECT2 OTC PCK2
